Paper: PMC6848103
Gene lists read by software from the paper's tables and supplementary files (Rummagene). Names were converted to human gene symbols, whatever the organism studied; row order is not kept.

Column: 41598_2019_52603_MOESM2_ESM.doc-17-Gene_Symbol
Caption: Supplementary tables
Genes (287): CCL11 KCNB1 GNAS TRPV5 AQP9 SFRP5 AQP11 HIF1A RHAG FOXO3 TOB1 NPTN SFXN5 KCNA2 TRPV4 BCL3 CIAO2B NEDD4 ADCY8 ERBB4 SLC30A10 CLCN1 ABCG2 IRF1 KCNH4 NHS EGLN3 KCNH6 ITPR2 NMI TNS3 SCMH1 PRKRA AQP1 ACACA STC1 LRP12 SV2B MYO5A ITPR1 ADCY5 ANK2 E2F5 XPR1 TNXB KLHL4 BAX SCN3A APOD SLF2 TRIM28 DCC AQP4 FAM20C STIM2 NALCN EDNRA SCN2A RB1 AP2B1 OXSR1 ACAD8 WNK3 ACACB SMAD5 ADCY3 ADCY9 SGK3 ANXA1 RHBG ADGRV1 FBXO40 MYO10 GCN1 AQP7 KCNJ3 KCNA3 CLSTN2 KASH5 TP53BP2 KCNJ2 KCNH7 VEGFC PRKN TMTC1 APMAP EGLN1 MAG AQP10 GPD1L SLC31A2 TRIM24 SFXN1 P2RX4 SNAP91 NPAS3 WNK4 RHCG ENPP2 SLA2 SLC66A1 ATP7B STK4 CLCN7 NHEJ1 DEDD2 NOVA1 TNS2 SIM2 MCL1 TRPM1 SMAD4 GPR83 MIP GNAT1 GRIK5 EGR4 AVPR2 TRPM7 PRSS8 ANK1 BCL2 MYO5C WNK1 OLA1 RSU1 CRHR1 GRIK1 FREM1 NCKAP1L PTS NCOA1 DGKZ GHRL KCNA5 SCEL BBS9 KLHL3 SCD5 P2RY4 STC2 MIEF1 GPR22 TCF19 WHAMM NEDD1 SCYL2 MYLK3 ITPR3 ALG1 KCTD6 FGF3 CCN6 ABCC5 GRIK4 ST14 ADRB2 WWP1 ULK1 BCOR GRIK2 SLC30A1 ANXA5 CREG1 DRD3 PICK1 YLPM1 SLC25A30 XTBD1 STMN1 FOCAD PTK2 ATP5F1E HYAL2 HEMK1 ABCG4 KCNA1 SCARF1 MAFK WNK2 FNTB NRAP SFXN2 CADM1 TGM5 CCN2 SLC24A4 ABCB8 KCNH2 BCR INF2 PYGM SGK1 CDC42BPA ADCY1 ANXA13 SSR1 PYGL CCN1 ADCY2 FMC1 KHSRP HEXA TCF15 NR3C2 HMOX2 CASR SLC37A4 MTCL2 SLC9D1 TRPV2 CCSAP ADCY6 ATP9A CNNM4 SCX LYN KCNJ1 OVOL1 UTP11 BLM ZNF592 LAT2 TRPM3 TCF23 TOP1 NPRL2 TRMU TRPM2 SGK2 ATP6V1D CUX1 MAFG HCN1 GLRX EDN3 MTSS1 ATP23 ABCB6 ADRM1 EZH2 AQP8 TNMD ACADS PPP1R13B SLC24A3 SRF PTK2B HEXB ATP7A SLC30A2 PSPC1 E2F4 KCNA4 SLC24A2 AQP3 SLC24A5 AQR AP2A1 TGFB2 ABCB7 STIM1 CD9 CCN4 SLC46A1 P2RX3 RECQL5 PTK6 HEXD EGR1 MYNN ANXA3 CCL4 PRL HYAL3 DRD4 GNE FGF20 STK11 MYO5B NPM1 NFYB AP1AR PYGO1 ANKAR WFS1 WIZ

Column: 41598_2019_52603_MOESM2_ESM.doc-18-Gene_ID
Caption: Supplementary tables
Genes (30): NOVA1 TCF23 TCF15 KCNJ1 CCN1 KCNJ2 SCX SCYL2 WIZ RB1 EZH2 CCN4 ACAD8 ACACB ALG1 RSU1 P2RX3 BCR SLF2 STK11 CCN2 GNAS P2RX4 TOP1 ABCB6 ACACA CCN6 BCOR FGF20 TCF19

Column: 41598_2019_52603_MOESM2_ESM.doc-21-Gene_ID
Caption: Supplementary tables
Genes (64): OXSR1 AQP11 SCD5 ABCG4 ULK1 FNTB WHAMM AQR TRPV5 AP2A1 TRPV2 AVPR2 HYAL2 GNE NEDD4 ALG1 AQP1 WFS1 CLCN1 CD9 TRPV4 MYO10 UTP11 ADCY6 HYAL3 ADCY2 AQP9 MYLK3 AQP8 GNAS NEDD1 INF2 ADRB2 KASH5 MIP RECQL5 LRP12 MYO5C MYO5A ADCY5 SCEL SRF ADCY8 CREG1 STK4 ANXA13 MYO5B GHRL OCA2 ADCY9 NFYB AP2B1 AQP3 ADCY1 ADCY3 MYNN AQP10 AQP7 CADM1 FOCAD AQP4 PRL CIAO2B NHS

Column: 41598_2019_52603_MOESM2_ESM.doc-26-Aquaporins_9_genes
Caption: Supplementary tables
Genes (9): AQP12A AQP8 AQP4 AQP10 AQP11 AQP1 AQP9 AQP3 AQP7

Column: 41598_2019_52603_MOESM2_ESM.doc-26-Adenylate_cyclase_8_genes
Caption: Supplementary tables
Genes (7): ADCY9 ADCY2 ADCY8 ADCY1 ADCY5 ADCY6 ADCY3

Column: 41598_2019_52603_MOESM2_ESM.doc-26-Solute_carriers_34_genes
Caption: Supplementary tables
Genes (27): SLC39A7 SLC9A2 SLC39A13 SLC4A1 SLC40A1 SLC24A4 SLC8B1 SLC6A1 SLC7A5 SLC6A6 SLC39A10 SLC31A1 SLC7A10 SLC24A2 SLC9A1 SLC30A1 SLC39A12 SLC39A8 SLC7A6 SLC4A11 SLC39A14 SLC6A3 SLC7A8 SLC39A6 SLC6A11 SLC24A3 SLC35B4

Column: 41598_2019_52603_MOESM2_ESM.doc-26-Voltage_gated_potassium_channel_gene_45_genes
Caption: Supplementary tables
Genes (40): KCNB2 KCNA1 KCND2 KCNA3 KCNQ2 KCNB1 KCNA2 KCNE2 KCNS3 KCNH5 KCNG4 KCNQ3 KCNA5 KCND1 KCNH4 KCNV1 KCNQ5 KCNF1 KCNG3 KCNH6 KCNG2 KCNC1 KCNA4 KCNV2 KCNS2 KCNE1 KCNC2 KCNH8 KCNH7 KCNE4 KCNG1 KCNQ1 KCNH1 KCNT1 KCNS1 KCNT2 KCNC4 KCNH2 KCND3 KCNQ4

Column: 41598_2019_52603_MOESM2_ESM.doc-29-Gene_ID
Caption: Supplementary tables
Genes (6): MOG SELL CASS4 CASR FIG4 PLXND1

Column: 41598_2019_52603_MOESM2_ESM.doc-33-Gene
Caption: Supplementary tables
Genes (10): MT-ND3 MT-ND4L MT-ND4 MT-CO3 MT-CO2 MT-ND2 MT-CO1 MT-ND6 MT-ND1 MT-ND5
